Paper: PMC5492081
Gene lists read by software from the paper's tables and supplementary files (Rummagene). Names were converted to human gene symbols, whatever the organism studied; row order is not kept.

Column: zfnr-61-1338918.nxml--Symbol
Caption: 3 and 4. ​​Finally, the 15 most upregulated were identified using a fold-change filter (**Table 5**)  Upregulated genes following DATS treatment (150 μM)12 hANGPTL4ESM1GLIPR1HBGFIL1BKRT34LOC100132564MMP3PLCXD1PPIFPSG4RN7SKSPOCD1TXNRD1
Genes (10): CLDN11, CLDN16, DHRS3, ADORA1, THBS1, PDGFB, IKBKE, SIK1, TNFRSF6B, TRIB2

Column: zfnr-61-1338918.nxml--Gene_name
Genes (11): GLIPR1, MMP3, PLCXD1, ESM1, SPOCD1, IL1B, ANGPTL4, PSG4, TXNRD1, KRT34, PPIF
